Gene lists read by software from the paper's tables and supplementary files (Rummagene). Names were converted to human gene symbols, whatever the organism studied; row order is not kept.

Genes (5): NT5E, HGF, IL10, IL6, ENTPD1
Column: 109_2022_Article_2276.nxml--Bioactive_molecule
Caption: thoroughly explored. Like their parent cells, Treg-EVs were reported to express CD73, CD39, and CD**2**  Immunomodulatory cargo of MSC-EVs and Treg-EVsMSC-EVsHGFTGFβIL-6IL-10Treg-EVsCD73CD39CD25

Paper: PMC9759062
